Paper: PMC9231494
Gene lists read by software from the paper's tables and supplementary files (Rummagene). Names were converted to human gene symbols, whatever the organism studied; row order is not kept.

Column: pnas.2121779119.sd04.xlsx-KIRREL1_s_Top_100_Codependencie-Gene
Genes (100): FRYL LPAR1 TULP4 AFDN TAOK2 ACTR3 NRP1 SAV1 PAICS TP53BP2 ARPC4 PTPN14 UQCRFS1 PDCL NCKAP1 SDHA PKN2 RAPH1 ZFP36L1 TADA1 ARPC2 LHFPL2 TAOK1 LASP1 AJUBA FGFR1OP2 HS2ST1 ARHGAP21 TLN1 ENC1 CDH2 ILK PICALM CRK RIC8A PLXNA1 KCTD9 PPP1R7 ABL2 SUPT20H FNDC3B TADA2B ELMO2 RAPGEF2 FERMT2 BICRA RNF146 RSU1 FRMD6 TAF5L AFAP1 MRPS21 FHL2 SOCS6 TEAD1 METTL25B SLAMF1 NMT1 PTPN1 FGFR1 JUN PTK2 MARK3 CYCS ITGB5 SDHB CYRIB TRIO DLG5 NDUFS2 ITGAV KEAP1 DDR2 AKAP13 UBE2M NF2 DOCK7 UBALD1 SDHC TAF6L AMOTL2 RAC1 VCL OGDH MYO1C GMPS ADSL MAP4K4 WWTR1 PEX19 SDHD COX7C PDCD10 ARHGEF12 WDR20 CRKL COX5B PRKAR1A LATS2 ARHGAP35

Column: pnas.2121779119.sd07.xlsx-High-confidence_Proteins-SFB-tag
Genes (213): DGKE RPL11 CHPF2 ERAL1 MRPS14 TYK2 RAB32 TTC28 FOXC1 IQSEC1 NCAPG2 GATB TUBGCP6 SKP2 ARVCF TMEM201 RPS28 BBS2 CPEB1 LGALS3BP HAUS7 ARFGEF1 ATP2B4 NDUFA5 PRPF39 RPS15A AMOT RUNX1 KLHL13 ILK SLC38A10 ZNRF3 FADS2 ARHGEF40 PRKD2 GGCX GLUL ZNF239 ARAF GPAM ERAP1 HAUS8 SACK1H RNASEL RPL23 BAG4 PFDN2 VEZF1 ZBTB33 DNAJC16 RACK1 PLD2 WDR6 CHUK FRMD4A IRS4 AKAP8L RPS12 IRAK1 ARHGAP39 AKAP10 PFDN1 CLPTM1 EXPH5 PPP2R1B TSHZ3 KIAA1671 MYO9B ABCD1 STK3 ARF3 OBSL1 WWP1 SV2A PPM1K KIF18B ZNF148 MAN2C1 NCAPH2 PRPH ARL1 HSPA1L ARFGEF2 PLEKHH3 ANKRD50 RAB1B TXN KSR1 ZDBF2 ZBTB10 SIPA1L2 GPRASP2 CLCN7 THADA ELOC ATP8B2 RAB3B RICTOR RPL38 YES1 ABHD18 ANGEL1 YBEY PFDN6 IQSEC2 SPNS1 NDUFA2 GALK1 MASTL PTPN3 TSHZ1 GPX4 CKAP4 RPS10 IPO13 UBR2 ERF ERCC6L KANK2 DNA2 ZNF644 FEM1B ZNF121 SON MAPK6 RRAS2 NDUFA13 PFDN5 XPO7 ZNF281 RAB18 AKAP8 ZNF384 RHEB INTS8 GPSM1 TRO SAV1 STK4 WDR59 CUL2 ITPKC DCAF5 KIRREL1 ZNF655 HAUS5 SUN1 ASPH HSPB8 KNL1 ERLIN2 ZMYM1 VWA8 VPS16 PRKAG1 PPIA NDUFA11 SEH1L DDX28 DUSP16 ZNG1A CISD1 GNL3L PJA1 AMBRA1 AP4M1 MELK PDE7A ZNF589 SH3BP4 ZKSCAN8 PKP4 MTNAP1 KIF1C MTBP RPTOR PPP2R2D RAF1 PHKB MYO19 RBAK TP73 PKP2 RPS19 GTPBP3 MZT2B DNM3 HIPK1 BRAT1 PDK1 TMCO1 ZNF362 ZEB2 RPS27 SCAPER ZKSCAN1 HIC2 EMD ETAA1 AIFM1 PFDN4 DISC1 ARL8B ZFP1 SLC20A2 POM121C PPP2CA RPS14 MAP7D1 EYA4 ZNF7 WDR62 JAK1

Column: pnas.2121779119.sd07.xlsx-High-confidence_Proteins-BioID2-labeling
Genes (293): AGO2 TNRC6B ZNF503 SRSF1 SRRT RPS7 TAB2 UGGT1 VAT1 DHX30 KIAA1671 AGO4 EIF4ENIF1 PRDX6 MAP3K7 SRPK1 ATIC BCLAF1 SF1 EEF1A2 ILK PDIA4 ACTBL2 DEK PGK1 HNRNPA0 TCOF1 SSRP1 SMARCC1 SSB RBM25 OSBPL11 EIF4A2 AIFM1 KRT18 MTA2 LRRC47 VDAC1 SYNCRIP GNE GLDC SNRNP200 EWSR1 MRPL37 IVD SUCLG2 HNRNPA1 DDX39B YES1 GTPBP1 ATN1 IGF2BP3 PALLD EIF3C PPP1R13L TMX1 G3BP2 PRPS2 MCM2 IRS4 RPRD2 FDXR LRRC40 AP2B1 CKAP4 U2AF2 NOC3L PSMD7 MED15 UBXN1 PRPF19 GLS TSG101 DDX19A CPEB3 DKC1 CIZ1 EIF4G2 PRPH PDCD6IP IRAK1 FLNB BIRC2 ANKHD1 VWA8 TCF4 AKAP8 SEC31A VCP GBF1 SUPT16H NCOA3 SMAP2 RAF1 TOMM40 G3BP1 FEN1 NCKAP1 SCYL2 UBTF FLNA TMED1 TCF3 SPTAN1 XRCC6 GTPBP4 AFDN HNRNPA2B1 ABCF1 SPART EZR NCAPG RRM1 RRP12 XRN1 MKI67 MYH10 SASS6 RBBP4 HGS GALK1 RAVER1 PRRC2B PUF60 RAE1 EIF4G1 STIM1 AKR1B1 KARS1 DDX21 ANXA5 CANX YTHDF3 PSMA1 TPI1 AKAP8L CYFIP2 LRRC59 VPS4B CSNK2A1 PSMA7 CPEB2 GTF2I RSL1D1 PSPC1 WNK1 ANKRD17 NEFM PLOD1 CPS1 LETM1 POTEI FLOT1 DIAPH1 STIP1 PPA1 ZNF703 TLN1 NCOA1 CBR1 MAP4 POLD2 RCC1 PRKCSH CDC5L NCOR1 EIF3H CNOT4 RRP1B TUBB1 PDK1 KIRREL1 ELAVL1 MYH9 HNRNPAB INA FECH TOP1 PDCD11 PKP2 ACTN1 TNRC6C CKAP5 FKBP4 RAB1B TAB1 GSE1 ARFIP2 NOP14 EIF2S1 EMD PDIA6 AMBRA1 CKB RICTOR TJP1 PBXIP1 AGO3 AMOT TBL1XR1 FBRS YBX3 SAV1 KDM3B HYOU1 YLPM1 GPI TBC1D4 SLITRK5 CALR H1-4 NUMA1 CEP85 EIF5B FOXP1 KIF5C FAHD2A AP1B1 NSUN6 ANXA2 RANBP1 NUP58 EIF2A SMARCA5 PDIA3 HDLBP HSPA8 CREBBP KDM3A NOC4L FAHD1 TAF4 PRRC2C H1-2 HNRNPL AGO1 LIMD1 NCOR2 SRPRA RPTOR DDX18 BCOR SIK3 ILF3 ACAT1 PSME3 TUBB8 RBMX EHD3 NUCLEOLIN TOP2B CCAR2 CHD4 ADD1 CSNK2A2 MDH2 BLVRA EP300 FMR1 HMGB1 TAF6 ACTN4 DDX27 BYSL LAP3 MACROH2A1 NUDT21 PGAM1 FLNC STK4 EIF3M EIF3L TOP2A SPTBN1 FXR2 DVL3 TNRC6A EIF4E2 RALY STK3 ZC3H14 HNRNPUL2 GIGYF1 WARS1 PA2G4 STAU1 HNRNPA3 RERE NOLC1 TPM3 EDC4 RACK1 ALYREF

Column: pnas.2121779119.sd07.xlsx-High-confidence_Proteins-Common
Genes (26): IRS4 RAF1 STK4 YES1 SAV1 RAB1B AKAP8L RICTOR KIRREL1 AMOT PKP2 AMBRA1 STK3 VWA8 EMD KIAA1671 IRAK1 AKAP8 PDK1 PRPH AIFM1 GALK1 RACK1 ILK CKAP4 RPTOR
